Gene lists read by software from the paper's tables and supplementary files (Rummagene). Names were converted to human gene symbols, whatever the organism studied; row order is not kept.

Genes (37): TIPE1 SCP2 MFSD2A MTTP ABCA2 DDHD1 ITGAV SREBF2 ABCA12 PITPNB LDLRAP1 MCOLN2 PLIN5 GLTP SLC9A1 ATP8A2 HNRNPK ABCA4 ITGA8 NPC2 MUC2 PITPNM3 PSAP MADD LDLR CLN8 NCOR1 ABCA5 TRIAP1 APOB ATP11B ABCC2 ABCA1 PRELID1 PITPNA ATP8A1 NUMB
Column: 41467_2022_31385_MOESM6_ESM.xlsx-S3a_GO_-_lipid_transport-uniprot_id_human
Caption: LP uptake/metabolism were upregulated in the blastema, and regenerating brain and pharynx (Supplementary Fig. **3**)  Supplementary Data 3

Genes (96): FBXW7 LIPF CTDNEP1 PPCS APOB PIK3C3 LDAH WDTC1 GPAT4 SLC13A3 CERS1 PNPLA2 PRKAG1 NPRL2 SEL1L CLPB TNXB DCAF6 PAQR6 PTPN11 MAP4K3 COASY STK24 SLC13A2 SLC13A1 CNEP1R1 DGAT1 TCF7 FABP3 TUB TBL1XR1 CPS1 CAV1 ADIPOR2 INSIG2 EIF4EBP3 MOGAT2 PLA2G6 MAP2K7 PRKACA NR1I3 MED13 PPM1A AGMO GPD1 MLXIP GPD2 NKX2-3 NMUR2 PLIN5 PANK2 PPARG PANK1 SLCO1B3 SIRT1 MUC2 PRKAA2 NR1I2 C1QTNF3 TNC DDHD2 DBI CERS2 MAP4K5 LIPA PRKAG3 MTTP CPT2 ACSL3 RORA PRKAG2 LIPE XBP1 NPRL3 ACACA BSCL2 LDLR ACSL4 WDR45B TOR1A YY1 FABP7 FITM2 ABHD4 PPP2R5D GNMT CAT OXSM NCEH1 PQBP1 NKX2-6 GK CAV3 LPIN3 PRKACB WIPI2
Column: 41467_2022_31385_MOESM6_ESM.xlsx-S3b_GO_-_triglyceride-uniprot_id_human
Caption: LP uptake/metabolism were upregulated in the blastema, and regenerating brain and pharynx (Supplementary Fig. **3**)  Supplementary Data 3

Genes (112): CLN8 MVK NR5A2 PPARG LDLR SLCO1B3 APP STARD3 HMGCR NFYA NCOR1 ABCA5 NPC2 CYP46A1 NFYC ABCA2 ERLIN2 SMO MYLIP DGKQ LDLRAP1 FECH ABCD4 LBR XBP1 FABP3 SMAD2 NUS1 IDI1 HPN NFYB AKR1C1 SIDT2 NFKBIA ABCD3 FGFR4 ACACA MTTP MBTPS1 DHCR24 JAM2 ACLY SEC24B PRKAG1 ABCA12 DHCR7 SNX17 SREBF2 APOB SGK3 HDLBP SYT7 CAV3 WASHC5 KPNB1 MED13 INSR FDXR RORA SAR1A PMVK MBTPS2 ITK AKT3 RAN PTCH1 LIPA ABCD1 SIRT1 NR1I3 LRP5 SCAP PRKAG3 SCP2 NR1I2 CAT AMPD2 G6PD CAV1 ACADL ACADVL ABCG2 MVD VPS4A ABCA1 SOD1 CELA1 TNXB MALRD1 CNBP SOAT1 DGAT1 FDX1 EHD1 FDPS GGPS1 SEC14L2 MUC2 ARV1 SYT4 PRKAG2 INSIG2 RXRA ACAA2 CLN6 PEX2 SEC24A CCDC22 ABCG4 PLPP6 APLP2 TSPO
Column: 41467_2022_31385_MOESM6_ESM.xlsx-S3c_GO_-_cholesterol-uniprot_id_human
Caption: LP uptake/metabolism were upregulated in the blastema, and regenerating brain and pharynx (Supplementary Fig. **3**)  Supplementary Data 3

Genes (510): FANK1 L3HYPDH LRIG3 GRM3 PLA2G3 TGFBI MFSD8 BMP1 SRC KY JRK NOTCH1 ISL1 SNX14 ARCN1 ACP6 GRM5 STK38L CACNA1H TEX2 MRE11 ULK2 HSPA5 ZDHHC5 ERMP1 ASS1 FTMT A4GNT SCRT1 MYCBPAP ATP2B3 DNAJB8 PAX6 FMO1 SLC46A1 NUP85 NOTCH3 GPRIN1 TENM2 PTPRD GTPBP2 IARS1 RUNDC1 REEP6 TESK2 ACE FBXO32 GAA VARS1 CELSR1 DDX3Y FBXO10 PRKAR1A DDHD2 PLB1 DLL4 PAXIP1 CTPS1 FGFRL1 BCL3 SMAD4 NADK ITPR3 YTHDF2 RBM25 BEST1 RAPGEF4 NACC2 SIL1 SLC25A1 CELF2 GLUL PROM1 PLG CUX1 FLVCR2 HAO1 SEMA4A PCSK2 LIPF NARS1 SESN1 ZBED5 MFN1 OTOF DCDC2 RASGRF1 CABIN1 CNP KIF26B PI16 ZNF816 CREB3L1 ASCC3 ACTG1 XPR1 SCLT1 RAB9B RMDN1 DNAH10 TRAF3 HDHD5 ENPEP KCNQ1 TUFM BCHE FZD4 PAM HSP90AA1 EPRS1 TNXB APMAP CEP164 RPS6KA3 PGAP2 NFX1 ACMSD TMPRSS15 CMA1 MGLL SLC35E1 PPP2R5D DACH1 BCKDHA MAT1A HSP90B1 SRR WNK1 PCDHAC2 FRRS1 SLC16A12 TSPAN6 AGPAT3 FARSB BDP1 TBC1D30 ITPKB GNAI1 FOXRED1 HELZ PRKAR2A CNNM2 ACP2 CTSC SMOX CLIC4 PIM1 ZCRB1 FAR1 HPGDS HID1 ESPN THRB PHGDH RHBDF1 SLC47A2 EDEM1 SYT15 GLIPR2 PTF1A SLC4A11 SLC13A3 NOTCH4 EGR4 SLC7A2 POGK MIOX DGKI SLC66A1 PAH SLC6A6 GLI3 ACACA SLC17A6 METTL17 KCNA2 PDE4D SLC5A7 ACTN2 RIN2 NISCH CRELD1 BMS1 GNL3L PLA2G15 SSR4 SLC8A1 PCF11 STAC2 MARK2 LDLR PSMD2 STAT5A ROR1 RFC1 TJP1 ACVR1 SYTL3 SCAND3 SLC6A19 CASP14 LZTR1 KLK13 BIRC2 CPA2 TMC5 PCK1 SLC38A7 KIF1A PROX1 MFSD2A CANX UBB DUSP10 PTCH1 LRRK2 NRSN1 EIF2AK3 PGLYRP3 CAPN9 ARIH1 MYLK SETMAR ETV6 HYOU1 NPR2 CSNK1G1 MICALL2 VMP1 ZNF225 ZMIZ2 HNRNPA2B1 LAMA1 CERK CNKSR3 AGPS TRAF6 AHNAK INSR MANF DNAJA3 ATP2B4 DARS1 TLCD4 KCNC2 ADIPOR2 TRAF5 FUCA2 SLC23A1 ZNFX1 PCDH18 TRPM3 SMARCAD1 TRPM7 NUCB1 CLN8 DDX17 GATM FOXA1 PHYHD1 TIA1 BTAF1 OSBPL2 EHMT2 TBX2 HTR2A HEMK1 STK17A SLC20A1 PNPLA2 SLC15A4 CELA1 SFRP5 DHDH SLC22A6 UNK RNF167 CREBRF MAT2A SEC31A BIRC3 TRAF2 UGCG PGLYRP1 GRIN2A PHACTR4 TTC17 CYP2B6 POLE PLPP1 DDR1 SOAT1 CEPT1 GUCY1B1 GALNT1 ANK3 VPS13D ABCC1 SMTN CLSTN1 ELOVL4 ARF1 FZD5 PKD1L2 MT-CO2 C2CD3 PXDN ZBED1 LAMB1 ANKRD28 TRPV5 GCLM SLC39A1 PLA2G6 SRCAP TYMP KIF13B GGACT LNX2 SKI PTPRQ DNAJC1 B4GALT1 SLC23A2 LAMC1 PRPF8 SUSD2 AFDN TIMM44 CTNS ZW10 CYP2C18 GRID1 NRXN3 SDR9C7 ZNF75A SLC26A5 HUNK XPOT NT5C2 SLC47A1 CALR UBASH3B MAP3K1 SCYL2 ADA PRKG2 BDH1 NOL4L UNC13B TFAP2D ATP11B ST13 ABCA1 EGFR GPR137B NFAT5 PSKH1 MDN1 TUBA8 LRMDA RXFP2 CHAC1 ARHGAP44 DPP7 WDR75 PSMB6 MFN2 ODC1 FYN DUT ELOVL7 HMCN1 SLIT3 ZMYM1 SQSTM1 AGBL2 DNAH3 DDC METTL27 EIF2S1 BECN1 FTH1 SLC8B1 IDH1 ENOSF1 ACSBG2 SLC35F2 TMEM165 SPNS1 SREBF2 PCDH11X AGTPBP1 GRIA1 CTDSP2 SLC16A4 RRM2 SIX1 DDR2 HAAO BIRC6 ATP2B2 CEP350 DLL1 PRPF40A SOCS7 H2BC13 CARS1 DGKZ TGFB1I1 NKD2 ASPG ETNPPL PDPK1 RBCK1 SLC25A24 SLC6A5 SLC16A9 DNAJC3 CYP2F1 MTHFR MCM7 MTTP PANX2 NLGN4X SLC22A5 UBA52 AHCY CAD MYCBP2 NUP210 FRMD6 ATP2A2 PXK DRC9 SURF4 KNDC1 PRSS12 ABI2 MPV17L2 PSAP AGMO NPR1 EZR GABRB3 CCNB2 SLC46A3 CYP3A4 CYP2R1 GDPGP1 ZYG11B FKBP4 TUBA1A PCDH1 DOK3 INSIG2 HCN1 LGR6 B3GALT1 PTPRT RTP3 KIDINS220 TCAF2 MIER3 SMPDL3B CRISPLD1 PANK1 MUC2 CPNE5 AARS1 CTBP2 ATP7A CD151 TMEM41A ZAN GAS2L1 RAPH1 TBC1D13 RNF130 LEF1 TDO2 RAB43 OSBPL6 HSPA8 DHX8 MCOLN2 RAD54L2 PRDM8 CAPN5 FBN2 TSPAN3 MBOAT2 CERS2 DGKB SLC6A1 PGAM5 SART1 ABCF2 INHBE HDLBP CELF4 GRAMD1B RYK DCLK2 ARAP1 PLEKHG6 CACTIN NCAPG BHMT SLC4A1
Column: 41467_2022_31385_MOESM7_ESM.xlsx-S4b_842_apobM_UP-uniprot_id_human
Caption: expressed (DE) genes in the two apob(RNAi) groups (Supplementary Fig. 5a–c and Supplementary Data **4**)  Supplementary Data 4

Genes (1143): SRR LMLN ATXN7L3 ECPAS NCAPD2 NFX1 HSPE1 HADHA PHF7 TCAF2 TRMT10C CDC50A VPS54 SLC6A6 SDR16C5 APLP2 SCNN1B MAGI2 TBC1D23 ALG11 MANF RXFP2 ACSBG2 PTPRQ P2RX4 SPR MRE11 TOMM40 H2BC13 LGR6 PCNA SLC37A2 ACADS MIF PRKAA2 MCM7 CYP3A4 TMEM184C H3C15 SYT15 LRIG3 GPR137B LCLAT1 RAB1B TXNDC11 MYO5A EIF2S2 ATP1A2 PUS10 NFAT5 ALKBH3 CTSF ITPR1 NLGN4X FUCA2 ALDH8A1 ACAA2 GRN DAP CELA1 CACTIN THRB COLEC10 ETF1 AGPAT4 CNFN EGFR CTBP2 PROX1 YTHDF2 SURF4 ACSS2 TRPM2 MCM2 PTPRT SCNN1G ANKRD28 CERK TNXB RIPOR1 EDEM2 PLEKHF2 ELAVL4 LAMB1 HSPA4L GGACT TMEM214 UBR2 ACSL3 ACVR1 NAGS MRPS27 TJP1 PHYHD1 EIF1 GLIPR2 SGK3 DTYMK MAOB BMP1 B3GALT1 HSPA2 TOX4 LGR4 SLC16A6 TFG PDIA6 GET4 TRAF3 GALNT10 UPF1 TMEM33 MCCC2 SRP72 PSMA3 PHB2 MCM4 GATM EMC3 NUTF2 PRPF40A PRUNE1 COMTD1 VRK1 ACVR2A STT3A BACE1 POGK LRRK2 FH DENND1C GCNT2 PGLYRP1 CERS2 SLC24A5 SETMAR HPGDS SPCS2 GRM3 TMUB2 DAB2IP CTSL MOGAT2 EED FAAH SRSF1 EGR4 ACBD3 SYTL3 WIPI2 SLC22A3 SLC7A1 CREBBP UBB LEF1 TLCD4 CTNNB1 FTMT ARHGAP23 SPECC1L HCRTR1 SSR2 FZD5 CAPN5 ARHGAP5 ZNF521 ETV6 MEIS2 PPA1 SNX33 TMEM135 LPCAT2 RANGAP1 KIF2A ME1 HDLBP CYP2B6 PCDHGA10 NCAPG BAX PAX6 FGD2 SLC30A10 MYH11 MITF PLG CALCRL PANX2 HNRNPA2B1 DRD5 CKAP5 ASTE1 AARS1 CYP2J2 LAMC1 PRPF8 SCARB2 LIMK1 TNC STAT5A UBA52 PMS1 MRPS2 SSTR5 ETNPPL SLC38A10 PSMB6 MLXIP WDR45B CDC27 RB1CC1 DGAT1 MAP3K4 SFTPA1 SLC13A3 MTRR TPP2 DDC OSBPL6 ORAI2 APBA1 CDT1 DENND11 EIF6 SLC35F5 EIF4G3 MBOAT2 TEX2 HTR2A BCAS3 EML2 NR5A2 DARS1 DACH1 ADTRP MEGF6 GPR183 ATP2B2 RPN1 LIPA GFM2 MAP3K5 PPP1R37 TFPI SYVN1 TENT5A KCNQ1 PRKG2 WDR53 SACM1L SMG1 ODC1 SEC22B CDKL3 ZNF26 HMCN1 CPA6 FRMD6 ACOX3 ADARB2 BCKDHA RINT1 CEP97 CASP14 OGA MED13 CTNNA1 GCLC AHSA1 RTP3 RAB9B PAM METTL27 GNPNAT1 GRIPAP1 PUM3 EPHX3 DENR MIOS PPP1R9B BIRC3 USP14 LIPE HELZ2 JRKL PRKAR2B GRAP KIF20B MAPKAPK3 NPR1 MAT1A SLC25A24 GRIA3 NCOR1 LRRC4B CARMIL1 NOTCH3 RAB43 PLA2G6 CALU LIMD2 PGAP1 ATP6AP1 PCDH1 TMEM165 SFRP5 PDCD4 H4C1 INHBE PTPN4 PKM SLC38A7 PGRMC2 GRTP1 WDR75 SLC15A4 PAN2 RARS1 NOP56 DOK3 PCSK2 ARCN1 SPG21 HACL2 BPNT1 YPEL3 ZNF609 NABP1 SLC2A1 GLRA1 CASP6 KANK1 JRK CLN8 ANKZF1 ANOS1 OTUD6A SLC46A3 WHRN SMAP2 PNPLA2 CALR SART1 USP4 ZNF75A TMEM245 IMPDH2 TOB2 AVIL DHCR7 SPRED1 CTSC BMS1 ENPEP MINPP1 VPS8 SESN1 ZYG11B ACY1 PRSS12 TRIP12 RREB1 SIK2 DSTYK ZMYM1 ARHGAP20 DPH6 OSR1 GRAMD1B PPP2R5D PLIN5 KPNB1 PRKAG3 PRPS1 PIF1 SEC24B PDE8A BEST1 ROR1 INTS4 CHEK2 NIP7 HID1 CRISP1 KIF13B TBC1D10B PARD6B ADAM9 USP43 SCYL2 NSD3 DNAH10 SULT1C3 TBC1D5 ACIN1 MRPS30 NELFA ACACA EIF4E2 PIM1 CREB1 ATP6V0C MGLL DOCK8 SLC4A11 CPA2 HADH RAPGEF4 NEK4 A4GNT TMEM106A SCAMP1 DNAJA3 ARHGAP35 B3GNT9 APP PSME4 SLC66A1 DNAJC1 NUCB1 SUZ12 SLC46A1 PIGK CLK2 ZAN LETM1 SLC22A6 FOXK1 TSPAN6 OSTM1 LDAH VPS13D PLA2G15 TNPO3 GNPTG NID2 KY USP39 RNF25 RPS6KB2 SYT17 DNASE2 SLC9A2 GLUL ABCA1 CAT MAN1A2 EPB41 SLC50A1 EIF5 TYMP CLN5 NOTCH1 EDEM1 CELF2 SLC25A30 GATA4 DDX4 PPID ATP2B3 ELAC2 ATG4C OSBPL2 STK17A AP5M1 ATP11B GDPGP1 MT-ND1 PLEKHG6 EIF2S1 SOX2 PSME3 FOXA1 LAMP1 SNTB1 TBC1D13 CROT CDK12 PRXL2B A2ML1 MCM3AP UPF3B ARF1 ZFAND6 ATXN1 BNIP1 DDHD1 MCM5 PSAPL1 DYNLL2 PRKAG1 NDRG1 SLC22A5 PMPCA TRA2B RRM2B INPP5F COPB2 SLC25A20 DHFR PLD3 DNMBP RGR ARHGAP24 DIP2C ELOVL3 TEAD3 CANX UAP1L1 YIPF1 AKR1B10 TBC1D25 SLC26A11 ABLIM1 CTNS BECN1 NBAS FBL RHBDF1 NYNRIN CMA1 B4GALT1 SLC6A5 FOXO4 PDSS2 KCNB1 SLC25A19 SKIC8 SLC20A1 MORN4 NPR2 NFYA SOCS7 XIAP SLC8A1 HSPG2 VAMP3 GAPVD1 SERPINB13 MTG2 TSPAN31 MFSD2A MAP3K2 NUP85 HSP90B1 EZR GLMP RNF145 ITPR3 AHCY FGFRL1 CTSB ARHGEF10 PMPCB ZNF577 MPDZ ABI2 COQ7 PITHD1 ZFHX3 EPB41L5 ZMYM5 DOCK1 PHACTR4 SLC35E1 HGS SIL1 EPRS1 ZBED5 RAP2C BCL3 NOTCH4 MGAM GLI3 ACP2 ASCC3 DDR2 RAB7A CLCN7 MICALL2 SOAT1 STK25 RASGRF1 ZNF236 U2AF2 MTR SLC39A7 RBPJ LTF DRC9 TUBA8 TRMT2A RRP9 PANK1 IGFALS CDC6 INSIG2 ARIH2 UBR7 NASP SMCR8 IARS1 SLC17A6 CALCR PLA2G3 BEST3 PPP1R3B TRIM2 ASCC2 SLC25A42 WNK1 GTF2IRD2B BEST4 RMND5A GNPTAB ADA MAT2A CIB2 HSP90AA1 SNRNP200 PRCP PROM1 SLC71A1 CYP2U1 AADAT ASIC1 SNRPA1 SLC35B1 MGRN1 AARS2 HAO1 BDH1 MTHFR PLA2G2E TUBA1A PI15 YKT6 C16orf89 OPCML SVOPL GTF2IRD2 VAMP8 GRIK4 RASSF1 BAK1 RCOR2 SYP TMEM41A RRM2 AVL9 MFSD12 CREB3L1 HYOU1 POLR3A TAF1L LAMA1 SLC25A1 PCF11 DUSP22 PARP2 SRSF4 CYP2A13 UNC13B POLR1B PIP4P2 MTHFD1 MAP3K3 SMPDL3B ABHD17A RNF11 GNAI1 PGGHG DHX8 FKRP MAST4 INSR NARS1 ASS1 SNX14 FECH GTPBP2 BOC ATP7A SEMA4A TIA1 SLC16A12 ACTR2 TAPT1 PLBD2 SLC16A4 INTS8 ALG8 NCEH1 CHD1 MYLK NVL UBASH3B SOS1 ARFGEF2 RBBP4 CKS2 PGAP2 GPR139 GGPS1 ADAMTS20 TRAF6 SELENOM HMBS POLR2A ITPKB PSMD7 HUWE1 DLG5 SREBF2 PKD1L2 WDR41 CREBRF MEX3B FANK1 MPV17L2 SLC15A2 FARSB RAB10 CD63 RIN2 AFG2A CYP2A6 PPIL6 SMC2 MDN1 FAR1 CEPT1 CAV3 RBCK1 TRAF5 BTAF1 CALML3 SRC GCLM SLC30A1 MTMR4 NOC4L CCR2 MTCH1 ENTPD4 RAB32 ARAP1 UBC ZCRB1 ACE UBE2H VPS35L CAD CLSTN1 GPN2 ALAD H1-8 ZDHHC5 RNF167 ARHGAP39 STK36 SCRT1 LOXL2 MAN2B1 WDR3 RBM15 BTBD7 DYRK1B SYT7 IRS2 CHDH POT1 SLC9A8 ZDHHC21 CCKAR COQ10A RAPH1 GATA3 ZBTB17 PHGDH FBXO32 CSK CLN6 SCUBE1 TMTC3 PI4K2A DIS3L2 PSMD13 MASTL SPNS1 SLC7A6 TBC1D30 DIAPH1 PRMT5 SSB CCNB1 PTCH1 SRCAP CELSR1 RHOB BUB3 SIX1 PSMA6 SLC4A1 METTL14 KMT2A INTS11 DNAJB8 PAX5 FMO1 ABCC1 SOD1 SLC47A1 DNAJC3 XPO7 WARS1 RGS6 EPHX1 PIAS2 MUC2 MEF2C SLC12A4 GLCE MTTP MARK2 RUNX1 TAGAP SLC23A2 ACTBL2 FBXO4 SLC7A2 PRKAR1B LDLR RPA1 CTPS1 TSPAN3 ACSS3 CNNM2 CRBN LACTB MYCBP2 ARIH1 NADK MBNL2 TMC5 ABCG2 STAC2 ZFAND5 HUNK MELTF LZTR1 STK32B DYRK1A PCDH11X GPX4 KMT5C NUMB CNIH1 LRMDA BDP1 CYP2F1 CRHR2 XPR1 PICALM KCTD20 KCMF1 SUCLG2 GSK3B MIB1 ANKRD50 LIG1 ATP13A1 DHX37 RCC1 NAPRT TENM2 RBM25 TARDBP OTOF RTCB BIRC2 AGMO KLC4 ENTPD7 HEMK1 ACP6 NRSN1 TRAM1 SQSTM1 HELZ CSE1L PAH SEC24A PISD CLIC4 DUSP10 UGCG MYCBPAP KCNK1 KIF26B GAS2L1 SLC26A5 CPSF6 TIMM44 TRHDE PDIA5 DDHD2 CRELD1 ANK3 ATP6V0A1 TFAP2D ATRX SLC35F6 SLC47A2 IGF2BP3 TMEM116 FRS3 MED21 TNS1 DNAJB1 LIPF HGSNAT DBP PSAP GMIP TGFBI VARS1 SETD6 XPOT PANK2 FNTA ALOX5 ACMSD PGLYRP3 SSRP1 RFC1 ALDH3B1 EXOSC10 TOP3B SBNO1 MT-CO2 RAB11A SLC17A5 SDR9C7 GNPAT MCOLN2 ENPP4 USP3 FOLH1 IRX5 CYP46A1 CCNG2 CPSF4 ULK2 UNK SRP54 B3GALNT1 DLG2 NKX2-2 CDK2AP2 PDPK1 USF1 SLC35F2 RDH13 NLK EXT1 TRAF2 RALGPS1 PRKACB FTH1 NRXN3 DEPDC5 B3GALT5 MRPS5 DCAF8 FYN BIN1 CHD4 GAR1 SEC31A GDAP2 GCNT3 ALDOC NOL4L ACSS1 MPPED1 NDRG3 MAP4K5 NOG CAPN9 HDHD5 TDRD1 NUP210 DCDC2 OPLAH FRRS1 SLC2A13 PI16 SLC35B2 SLC16A9 AGBL2 PYCR3 UGGT1 EGR1 EIF2AK3 SLC7A11 CHMP2B MT-CO1 TFDP1 CARS1 MTREX THADA SDCBP EXOSC3 SLC16A14 AHNAK ZNFX1 IDH1 HSPA8 USE1 SOX13 PSMD2 STK4 WDR44 FREM1 MGAT2 MFN2 GTF2H1 PAXIP1 CSNK1G1 ATP1B2 DGKI SCAND3 RADIL KLF13 MED8 NRDC TUFM APMAP ASAH2 HSPA5 RXRG MEX3A TMPRSS15 BRDT ACTG1 ABCD1 SSR4 SEC24C B4GALT2 SLC36A4 CAPN1 SNX29 SEPHS1 SUSD2 INPP4B NSD2 BEST2 PIEZO2 ZCCHC13 ERLEC1 AFDN SFTPA2 FRMD5 HEATR6 MAEA ANK1 SMPD4 TGFB1I1 GALNT1 BTK PLB1 FLVCR2 RAC1 PIGZ SLIT2 ABR HAL ACTN2 SS18L1 SRF BRCA2 REV3L ZCCHC10 CNOT6L L3HYPDH SNX30 SLC52A3 DDR1 NUP93 CDC25C TESK2 COLEC11 GRIK2 HAAO DUT VMP1 SF3B1 SLC11A2 RBMS1 UTP20 SMTN AMDHD2 PLCG1 HMGXB4 SMARCAD1 KIAA2013 SLC31A1 CMTM8 STK38L WDR7 GCNT1 KLK13 RAB5B DLL1 ELOVL4 RPS6KB1 EPN1 SLC6A19 RAPGEF2 ATP2A2 MAP3K1 GNL3L PLPP1 ELP2 TMEM65 LIN9 TFEB TTPAL AGA CRISPLD1 RAB3GAP1 CIAO1 GTPBP1 SLCO1B3 CARNMT1 CD151 CHAC1 GRM5 KDM3A DPP7 ATP2B4 ZBED8
Column: 41467_2022_31385_MOESM7_ESM.xlsx-S4c_1960_apobS_UP-uniprot_id_human
Caption: expressed (DE) genes in the two apob(RNAi) groups (Supplementary Fig. 5a–c and Supplementary Data **4**)  Supplementary Data 4

Genes (532): NAV2 LIMA1 CLCA1 PSAP HMGCS2 PLXNB1 MED11 SLC25A19 GNG7 DRC4 ZNF593 TUBA8 SLC43A3 ANOS1 DNM1L HPN TCAF1 MYL9 SAMD15 WTIP MRPL58 PAPSS2 GYG1 SLC40A1 COMMD4 IMPACT SYT1 MPC1 KMO NMUR2 PTPN13 TUBB VDAC2 TOB2 AK1 PNPO NDUFV2 TEKT2 TMA16 MRC1 PIERCE1 DNAI2 CCDC97 MEP1B SAMHD1 SPAG16 HMBS CFAP20 SATL1 TCAF2 PAM16 DCXR PLAU SYT14 PELI2 BTBD17 GALNT10 FERD3L KCNIP4 BEST2 STYXL1 PLXNB2 PDXK MAP3K3 ATP2A2 BCL11A GLIPR2 RSPH14 NEDD8 GNAQ DYNC2LI1 KCNU1 PI15 GLIPR1 DCDC2B OSGEPL1 CSNK1G1 MCEE CAV3 UBE2D4 ANO7 PTPRB RAB1A PTRH2 TAAR2 GCAT CACNA1S SH3GLB1 TPMT ASTL TSPAN18 NID2 TRPM3 ADGRL3 CBY1 CFAP61 CTSV DUSP19 CTSS CALML3 ACAN RBFOX3 LOXHD1 IQCE CBR4 RBKS LYRM2 COX7C CALML5 PKM SPAG6 SAXO6 ENTPD5 LMLN NPEPL1 TNKS ACTN1 NXT1 NDUFA12 CAMKMT FAM47E ZNF346 LIMS1 ALAS2 LRRC23 SMTN PPM1K KIAA0319L FBXW11 CHRNB3 SLC25A48 INPPL1 POGK CD82 GSTZ1 SUMF2 SAXO4 PRXL2C SCAND3 SLC5A3 RSPH4A TRAF6 CDO1 DAD1 HSPG2 DNPEP PRKCB UBC ENO1 TBATA MUC2 LLPH CEP19 MORN3 TPCN2 DNAL4 ARL4C MORN2 SPATA4 TRAF2 CRISP1 RCN2 DNASE2 RPL30 SPCS1 TSTD1 ARL3 NDUFA13 SLC28A3 GAB1 CIMAP2 ACSS3 ENTPD8 PLSCR1 GPR142 RABL2A TPH1 NDUFB9 EHD1 EGR1 PRODH GCLC ANKAR LIMD2 PGAM2 LDB3 SLC17A7 SLC25A10 MRPL20 PGK1 CD164 TUBA1C SSNA1 MSRA SRC SLC38A7 STK33 MRNIP PLAC8 CNFN DUSP12 NRG3 CEBPZ TRIM65 AAMDC SURF2 PTEN ODC1 PCBD2 DYNLT1 DPP3 PSPH EHMT2 PPP1R3B THNSL2 MMP7 SEC14L4 PRKACA ABCC4 APLP2 ZCCHC8 GTF2IRD2 POLR2D DYRK2 DAZAP2 PRDX6 CFAP52 UBB NETO1 ATP1A3 NUCB1 FANK1 RTRAF ASL PCMT1 RAB5A QDPR TUBA1B GTF2B YES1 NKX2-6 CMPK1 CLTA TSPAN5 MACROD2 PFDN1 OCRL COL7A1 GUCY1B1 CBFB DRD4 POU6F1 CYP1A1 ACTB GMFB FLRT1 GCLM INSR GLT1D1 PTPRJ DNAJC19 MUC19 EFHC1 GABRG3 NDUFS7 CALB2 VIL1 PLA2G2A CHDH NPDC1 NEK11 SLC2A1 SRI UBE2H MPC2 TBP CRYL1 TMSB10 CALM1 DNAJC5 BSPH1 ING5 CFAP96 NCALD CSRP1 MRPL27 ACTA2 TRPM2 USP18 WSB1 CUBN COL11A1 RIDA GALNT1 MRPL55 STARD10 FLOT1 PHRF1 GRIK4 GAPDH AURKC APP LMNA C11orf65 RNLS COL24A1 RPS19 SMIM20 PABPC4 NWD1 MOCS3 CFAP100 ABCB1 TMPRSS2 RAB27A ATPAF2 SMPDL3B PLA2G15 FRRS1 GRIK1 UBE2D3 TMEM38A COL1A2 CFAP126 ENO3 TLL2 TSPAN7 CIMAP1D TMED2 CIMIP5 ADAMTSL1 ETHE1 TPI1 SPAG8 CLCA4 FKRP UBA52 TRPM5 DCTN2 MALSU1 KBTBD2 KCND2 AP2S1 FGFR2 TPM1 ZBED8L DNASE2B TUBB4B CRISPLD2 LTA4H CDK16 NDUFA7 HAGH LMF2 TRPA1 RAP1B BIRC3 DYNLT4 SCGN NPC2 BEST3 CD151 KCNMA1 B3GALT5 PTPRS SPON1 MYL12B PGLYRP3 STK17A GRN MTCH2 MIB1 HSPB2 CFL1 RPL36A CFAP77 FHL3 CIMAP3 AKIRIN1 INHBE FTH1 GUK1 TAF13 PTAR1 UROS GSK3A ENPP4 LIPA PPP1R2 CASKIN2 RNASET2 SLC5A1 ACSF2 TDG RCN1 WDR5 BRSK2 LITAF EGR3 DYNLT2B RNF34 TUBA1A FTCD NIPA2 SPMIP7 SLC16A4 SLC13A1 ABT1 CELA1 MRPS10 SLC22A2 HIBADH APOB TFPI XYLB FSCN1 RGS17 COL6A6 PARP16 PRELID3B DNLZ SUGCT ECT2 DNAJC27 GPATCH4 RBM7 PACRG NME5 CD81 IDH3B CTSA FBXL20 EEF1A1 CAPSL PIM1 COL2A1 SPARCL1 SH3BGRL ACTN2 FLNC FLNA TIMM8B DPY30 DPYSL5 ZNF142 GHSR CTSL PTS GALK1 FHL2 CTSC EBF1 EPN1 CETN2 PDLIM3 SLC8B1 SLC32A1 NEK9 ADCY9 TRAF3 VIM SCNN1D UNC119B HTR1A TP53BP2 CRISP2 ANK3 ADI1 SLC26A5 SLX1A ATP5MK STK39 FERMT1 BCAT1 MMP13 ANKRA2 ASIC5 ELAVL2 LPA YAP1 ERH MICOS10 PI16 ATP2A1 GRHPR EIF1B DRC12 PDIA2 P4HA2 COL6A3 RTN4 DNAI1 TSPAN3 MMP28 SULT1C3 MGST3 PTPRG CHRNA7 TXN2 MRPL43 TMPRSS15 CORO1C PCNA KSR2 LMNB2 MYRIP PSAT1 PTH1R ADAMTSL3 COPS8 PDLIM2 AK5 RPL34 BOK DOK1 AMN ANKRD45 ATP1B1 PCCA PFDN6 RIN3 TEKT3 NLRC3 DYNLL2 TAGLN3 RNF32 ACTG1 CBX3 LARP7 NIT2 SLC15A1 BLOC1S2
Column: 41467_2022_31385_MOESM7_ESM.xlsx-S4d_1139_apobM_DOWN-uniprot_id_human
Caption: expressed (DE) genes in the two apob(RNAi) groups (Supplementary Fig. 5a–c and Supplementary Data **4**)  Supplementary Data 4

Paper: PMC9249923 (part 1 of 2)
